Paper: PMC12061445
Source: Rummagene, which extracts columns of genes from supplementary tables. Genes are given as human symbols even where the study used another organism, and not in the table's order.

Column: 2317-6385-eins-23-eAO1372.nxml-Table_2-Gene
Genes (8): LAMB3, WNT7B, CCNA2, PKMYT1, MCM2, LAMC2, E2F1, CDC6

Column: 2317-6385-eins-23-eAO1372.nxml-Table_2-Gene_1
Genes (7): CDK6, WNT4, CDKN1C, ITGA6, SKP2, ITGA3, ITGB4
